Paper: PMC10172618
Source: Rummagene, which extracts columns of genes from supplementary tables. Genes are given as human symbols even where the study used another organism, and not in the table's order.

Column: CTM2-13-e1223-s001.xlsx-Table_S1-Unnamed_3; CTM2-13-e1223-s001.xlsx-Table_S1-Unnamed_8
Caption: levels of transcripts in the presence of reduced serum medium (Opti‐MEM; Figure 4C–H; Table **S1)**  Supporting Information  Click here for additional data file
Genes (24): AKT1, AREG, BTC, DLL1, DLL3, DLL4, EGF, EGFR, ERBB2, ERBB3, ERBB4, EREG, GAPDH, HBEGF, JAG1, JAG2, MTOR, NOTCH1, NOTCH2, NOTCH3, NOTCH4, PIK3CA, PTEN, TGFA
